Paper: PMC4066792
Gene lists read by software from the paper's tables and supplementary files (Rummagene). Names were converted to human gene symbols, whatever the organism studied; row order is not kept.

Column: gku385.nxml--Gene
Caption: caused by the expansion of repeated trinucleotides and are called triplet repeat expansion diseases (**1**)  Brief characteristics of polyQ diseasesATN1HTTARATXN1ATXN2ATXN3CACNA1AATXN7TBP
Genes (9): TBP ATXN2 CACNA1A HTT ATXN1 ATXN7 ATN1 AR ATXN3
